Paper: PMC5009689
Source: Rummagene, which extracts columns of genes from supplementary tables. Genes are given as human symbols even where the study used another organism, and not in the table's order.

Column: 12885_2016_Article_2740.nxml--Altered_gene
Caption: increase or decrease in the baicalein-treated group, relative to the vehicle control group (Table **1**)  Effect of baicalein treatment on cancer gene expression in-vivo. Genes shown to be up-regulated or down-regulated in H-460 cells following baicalein treatment, by qPCR. RNA was extracted from xenograft tumour tissue treated with baicalein and corresponding control tissue (n = 2/group). cDNA was prepared from this RNA and gene expression profiling carried out using Taqman quantitative PCR arrays (Cancer Profiler Arrays, Superarray). 11 genes were found to be differentially regulated (greater than 2 fold increase/decrease) in the baicalein-treated tumours, relative to vehicle-treated controlsCDC25ACHEK2E2F1TNFRSF25 (DR3)ERBB2ITGA1ITGB3FGFR-2IFNB-1MMP-9PLAU
Genes (8): ITGB3 CDC25A CHEK2 PLAU E2F1 MMP9 ITGA1 ERBB2
